Gene lists read by software from the paper's tables and supplementary files (Rummagene). Names were converted to human gene symbols, whatever the organism studied; row order is not kept.

Genes (458): BEGAIN RIBC2 RPGRIP1L EPB41L2 PRXL2A HOMER1 SIAH2 MYOF SMYD5 RTCB CDT1 RAD51AP1 IPO11 NANP CLDND2 LRRCC1 CCL3L3 TRAIP ANAPC1 TUBB6 METTL2A NIFK SFXN2 LMNA IDH3A SCD BRMS1L PTGFRN TTLL4 CREM BMS1 CLSPN ANAPC11 MASTL UTP6 CENPX ALDOA PVR E2F6 TGFBR3L MRPS23 CENPO ADRM1 TARS1 CDC25C EIF4EBP1 TMEM97 PRSS23 XPO5 TRIP10 BAG2 TEAD4 LARS2 ARMC9 POP7 RGS16 TFB2M HCCS MBOAT7 CDK2 PSMD12 GINS1 LTV1 YIF1A POLR3K MPP2 PTPDC1 SEMA7A DHX33 ALG14 PRIM1 APOO GDF9 PRIM2 TNF DDX10 RRP7A MND1 GEMIN5 STRIP2 BMP6 STK3 PRELID1 SPC24 FANCD2OS USP12 ECT2 HECTD2 LAMA5 DCLRE1B UBE2E2 PSMC3IP MRPL37 DHCR24 VCP TSFM TIMM50 MAP3K20 OGFOD1 TTC4 FOXRED2 DDX11 TUBB4B SLC2A6 ZNF232 AIM2 LRRC42 GRHL1 NCS1 PSMB2 POLR1A CTH NAA20 FAM222A BTG3 IMP4 DUSP14 GINS3 SRPK1 PNO1 PHLPP1 DOHH MRPL39 ELOC GAR1 HSPBP1 SCCPDH PTGES3 DCUN1D5 MMS22L LSM5 ARL13B TMEM147 POP1 SACK1E ANKRD9 CYP51A1 AURKA KIF1A SLBP SHC4 CFAP157 PARK7 TTC27 GMPS MALSU1 MRPS7 INSM1 OIP5 TNS3 CKAP2L CCDC47 RRP9 IQGAP3 TMCC2 NUDT8 VRK1 SAA2 NDUFAF2 GLB1L2 GZMH ABHD17C CENPW PRMT5 HBS1L FH SCN4B CEP83 ACSBG1 GOT1 RUSC2 IL1RAP NOPCHAP1 CCT8 SINHCAF CHPF CCL4L2 UBE2M NDUFAF4 CETN3 MYBL2 TFAM DDX1 EIF2S2 POLR2K MRM3 SAAL1 ATP6V1C2 CHUK SLC25A22 YRDC SFXN4 LAP3 DIAPH3 IER3 LARP4 OLA1 GFM1 MRPL36 KIF18B ESF1 KNL1 KNOP1 HMGCS1 DLAT UBE2T SLC31A1 CDK1 PPA1 DPH3 RARS1 POU2AF1 COPG2 TXNDC5 MRPL1 CDC7 POLE HS6ST1 CENPI IKBIP LRRC59 AGRN UMPS TEDC2 AHI1 TMEM70 PHEX CHCHD2 CPXM1 MMACHC SLC6A9 PGAM5 SNRPC EXOSC4 PRDX1 ETF1 PSMD11 G0S2 KCNK5 FANCD2 MRPS17 WDR62 GNAI1 STIL CTNNA1 MRPL15 WDR43 FLT1 SGPL1 SETBP1 TMEM88 GNPDA1 MAD2L2 IPO7 SPTSSA LSM2 RBM47 ABHD6 PKN3 KHSRP XRCC2 SLC16A1 TNFSF14 POMP HDAC2 PAK1IP1 TIMELESS PA2G4 SNRNP25 PUDP MRPL19 CCL3 BLTP3B ATP1B3 C11orf24 MOK GLIS3 PRDX4 CDC123 PSMA7 DCAF13 CDC6 SRPRB ADAM9 CFAP20 CDK6 OTUD4 DHX9 SPRYD7 AFG3L2 GALE WDR36 PSMC1 PHF6 LHFPL6 FASN SLC3A2 SUPT16H HACD3 PHKA1 ESPL1 XRCC6 KIRREL2 PSMB5 NDUFAB1 TROAP ADM5 PTRH1 SGO1 WDR3 GADD45GIP1 TSLIG3B L2HGDH KIF2C HSD17B12 TIMM17A MEX3D PANX1 DNAJC12 HSPA14 WNK2 PTPN11 FADS2 B3GALT6 ZMPSTE24 IL12RB2 SNRPG NCAPH2 RPP25 PC IL31 CDCA2 LAMB3 CISD1 CCDC6 EVI5 IL13 GNL2 TNFRSF12A RRP15 PEMT MSH6 KLC3 HSPA4 CCL4 SENP3 USP1 NDUFV2 IL2 E2F7 GART CHRNA5 ZWINT STRAP RHPN2 RRS1 RFWD3 MCUR1 CCDC34 PDIA6 MYBBP1A TOMM22 ZMYND19 RAD23A CXCL13 SLC29A1 ZDHHC9 TUFM MAST2 PTMS EEF2KMT SLC25A32 MRPL47 YWHAG KIF21A DYNC2I2 PGD MCM10 BASP1 PHF5A RRM2 SASS6 CHCHD10 NOP2 DTL GTF2F2 PER2 IL4 NAXE CENPP NUP107 GLA MRM2 BYSL SMC1A DYNC2LI1 GMNN SMN1 TNFAIP6 CHLSN HJURP AARS1 SPACA4 NUDCD1 F5 CHRNA3 DENND2B SLC39A1 CEP15 RABGGTB NUFIP1 TCP1 SNX8 NKG7 NME1-NME2 CAMK2N2 SPINT1 LIF SLC25A33 TWNK EIF5B DNAAF5 SLC1A5 CD40LG FBXO45 FARSA FDX2 CDCA5 RUVBL1 SORD FAM111B TIMM21 CALR PRPS2 PDCD1 ITPRIPL2 MLH1 MSH2 PSMD3 SLX9 ZW10 JPT2 KPNB1 ACAT2 BLM TRMT5 TXLNA EXO1 PGM2 SMAD1 BOP1 MRPS26 HAT1 RAD18 EIF2B3 POLDIP2 SLC27A4 TTC8
Column: media-6.csv--ENSG00000286695_1

Genes (39): ART3 LHX1 ARHGAP10 PTMA ASB2 GFI1 RDM1 H4C12 FGFBP2 BTNL3 AKAP5 CASQ1 TNFRSF13C MIPEP FCRL3 CHAMP1 IRF5 RIBC1 ATP1A4 CDC50B LUZP1 C20orf204 CEND1 ENTPD1 ZNF280C CH25H KIAA2012 GNB3 CC2D2B AFAP1L2 CABLES1 ADGRE1 H2BC13 RAB40A PTHLH CXCR6 EPB41L4B NDRG4 CHRNA6
Column: media-7.csv--ENSG00000234998_1

Genes (415): CHCHD3 DHX32 GNL2 ORC6 PTX3 CPPED1 GASK1B PARK7 SLC15A3 NCEH1 HIBCH GZMB PCGF6 EIF5B RASSF4 BANF1 MRM2 POLR2K PLEKHH1 HSPA14 TCEAL4 UBE2M ZBTB47 EGR4 TOMM6 CXCL3 CD276 MNAT1 STOML2 NXT1 SPTBN4 CD63 RRP9 MANSC4 UBE2L3 AGAP3 SRP68 SRXN1 COA4 CD160 LACTB2 NUP205 BUB1B DLL4 UBE2V2 PA2G4 NMB PEX3 HDAC2 C11orf24 PTRH2 PPARG PUDP NIPSNAP3B TMEM170B GRWD1 AHSA1 NDUFAF2 MRPL39 SSRP1 PSMG1 CNTF TFB2M SMN1 CCDC78 TIMM10 CRADD H2AZ1 BYSL ANAPC11 MECR TWNK NIFK MMACHC MERTK PRIM1 PNO1 UBE2S SLC6A17 SMIM30 TIMM21 CDK7 SPR OSTC SOWAHC PHF5A DCAF13 NGEF DTX1 SMAD1 MRPS23 ABCF2 CXCL11 SPACA3 SMYD5 HCCS CARD10 CRTAM FASTKD4 TUBA1C UBE3D SYNCRIP CEACAM19 ELOVL7 WDR76 CLDN12 IL31 GRIP2 PRR9 FOXRED2 SRD5A3 NR6A1 CFAP20 MOK RAB20 MRPS17 XPO5 KCNJ14 NUBP1 ELOC NAF1 TUBB6 DPH3 MRPL21 BPNT2 LIN9 PRC1 CLDND2 PIK3CB ATP5MK PROSER2 GOT1 APLN PSMB7 RIDA USP14 SLBP ZBTB10 WDR4 SRPK1 SIGLEC10 EI24 PAQR3 MRPL15 RRP15 GFM1 MRPL37 DEPP1 TBC1D12 URB2 CKS1B POLR1B LNP1 BRME1 UBE2L6 PGBD1 UQCC4 PTK7 CIP2A PGBD5 CRYZL2P-SEC16B GYS1 MORF4L2 GADD45GIP1 EIF1AX PSMD12 POU2AF1 CCNJ DNAJC6 NBL1 CLCN5 NSFL1C CACNG3 GINS3 C1orf122 KLRC4-KLRK1 TAGLN3 IPO11 L2HGDH HDGFL3 GDF11 TUBB2B PRDX3 ARL3 CYP21A2 NKX6-3 ACOT7 RAB23 EVI5 MCMBP TBX21 TNFRSF12A IL1B DYRK3 CASP7 TICRR ACKR1 NAA25 TBL3 SIRPA CFAP263 ETF1 TNFAIP2 GCSH NPIPA8 MZT1 IL36G GPRIN1 BCCIP GNA11 MLH1 RCN3 WDR41 C1S MAOB PAIP1 VDAC2 NAA20 CCNE2 TGIF1 PES1 SF3B6 SEC61B PRDX1 TOE1 CANX TSFM MRPS7 ESCO2 DDX1 SAMD11 CDC123 CALR POLA1 IL22 HMGA1 IL17A SLC30A9 DAGLA ERAL1 RCC1 PSMA4 NUP107 ADAMTS20 PANX1 CHAF1A PSMD2 TRIP6 RASL10B EN1 BUB1B-PAK6 POP7 PRSS54 FBXO45 ZNHIT2 MINPP1 CCNA2 SMIM45 SMPDL3A FASLG PSMA5 MRPL40 RNF223 MSH6 AFG2B RAD54L TOP1MT STARD3NL MRPS2 B3GNT5 PIGR ROBO4 DOHH MYDGF HSBP1 IGLON5 MAGOHB MDH1 MAD2L2 APOL1 HRH1 ARL1 CYP3A5 GJA4 COPG2 RARS1 PIH1D2 BCAR1 MRPL36 CCL5 TRAP1 ADAM9 GEMIN5 CENPV EFTUD2 IL36R GPATCH4 NDUFAF1 OTUD4 GAR1 DLAT CENPH SOX7 DOK3 WHRN TDRD9 CORO1C RANBP1 SLC35D4 SEC16B PRRG1 CMPK2 UBA6 POMP TIMM13 SPDL1 VRK1 METRNL CCDC47 CEBPD GNB1L UQCRQ TTC23 POLR3K SLAMF8 VRK2 IPO7 TMEM70 SPTSSA KLHDC7B SLC25A15 THNSL1 PSMC2 XXYLT1 TGM5 LIPT2 DDX55 DNAJC2 YWHAE NKG7 LILRB1 GZMH ALG14 SLC35G2 KLF10 PROK2 RAB27A MRPL46 CHN2 TONSL UBE2T TMEM151B POLR2D GMNN CENPN ZNF165 MSH2 CBLB TUBB ABHD10 RPP25 SNRPC TRMT5 TRAF4 HBS1L LAMB3 ZMPSTE24 ACOX3 MIOX LSM3 COA7 CR2 CD40LG RIOK1 NPM1 MAIP1 MRPL4 TRMT1 JPT2 PSTPIP2 SSBP1 NUP37 CAMTA1 TMEM130 SPRYD7 TMEM208 FAM187A DUSP3 NIPAL4 EIF4EBP1 YBX1 TIMM50 SP5 DBN1 SLC49A3 INSRR ZNF584 NDUFAB1 BMS1 HSD17B12 TFAM MRPL19 IMMP2L REXO5 SYT3 KNSTRN NOL10 NTN3 SNRPF GNAZ AK6 TAF13 C11orf96 TMEM278 CSF3
Column: media-8.csv--ABCF1

Genes (13): IKZF2 TIGIT CD80 TFRC FOXP3 IL2 IFNG CD40LG CD86 CD8A CD4 CD83 IL7R
Column: media-9.docx-0-Antigen

Genes (30): CCL3L3 CCL3 IL3 IL1B IL2 CCL19 CXCL2 CCL22 IL31 MMP9 CXCL3 CCL20 IL10 CSF3 CCL2 CXCL11 CXCL9 IL4 CCL4L2 IL13 CXCL8 CCL4 IL17A IL1RN IFNG IL6 IL27 CSF2 CXCL1 IL1A
Column: NIHPP2024.03.31.587467v1-supplement-11.pdf-3-CXCL10

Paper: PMC11014479
